Paper: PMC4381708
Source: Rummagene, which extracts columns of genes from supplementary tables. Genes are given as human symbols even where the study used another organism, and not in the table's order.

Column: oncoscience-02-0151.nxml--Gene
Caption: Lipid Synthesis, Anaplerosis, Cataplerosis, and Glutaminolysis (Table **5**)  Gene expression values relevant to lipid synthesis, anaplerosis, cataplerosis, and glutaminolysisOver-expressedACLYUnder-expressedACO1GLSGLS2 (1)ACACBIDH1GOT1UnchangedME2GOT2GLUD1FASNME1
Genes (11): ACACB, ACLY, ACO1, FASN, GLS, GLUD1, GOT1, GOT2, IDH1, ME1, ME2

Column: oncoscience-02-0151-s001.xlsx-GSE6344_CytoscapeSelection-Unnamed_3
Caption: changes (FCs) for all relevant genes in the GSE6344 data set are listed in **Supplementary Table S1**
Genes (104): ACACA, ACACB, ACLY, ACO1, ACO2, ALDOA, ALDOB, ALDOC, CS, DLAT, DLD, DLST, ENO1, ENO2, ENO3, FASN, FBP1, FBP2, FH, G6PC1, G6PC2, G6PC3, G6PD, GAPDH, GCK, GLS, GLS2, GLUD1, GOT1, GOT2, GPI, HK1, HK2, HK3, HNRNPA1, HNRNPA2B1, IDH1, IDH2, IDH3A, IDH3B, IDH3G, KHK, LDHA, LDHB, LDHC, MDH1, MDH2, ME1, ME2, OGDH, PCK1, PCK2, PDHA1, PDHA2, PDHB, PDHX, PDK1, PDK2, PDK3, PDK4, PFKFB1, PFKFB2, PFKFB3, PFKFB4, PFKL, PFKM, PFKP, PGAM1, PGAM2, PGD, PGK1, PGLS, PHGDH, PKLR, PKM, PSAT1, PSPH, PTBP1, PTBP2, RPE, RPIA, SDHA, SDHB, SDHC, SDHD, SHMT1, SLC16A1, SLC16A3, SLC2A1, SLC2A2, SLC2A3, SLC2A4, SLC2A5, SP1, SP3, SUCLA2, SUCLG1, SUCLG2, TALDO1, TKT, TKTL1, TKTL2, TPI1, VHL

Column: oncoscience-02-0151-s001.xlsx-GSE781_summary-Unnamed_2
Caption: changes (FCs) for all relevant genes in the GSE6344 data set are listed in **Supplementary Table S1**
Genes (102): ACACA, ACACB, ACLY, ACO1, ACO2, ALDOA, ALDOB, ALDOC, CS, DLAT, DLD, DLST, ENO1, ENO2, ENO3, FASN, FBP1, FBP2, FH, G6PC1, G6PC2, G6PC3, G6PD, GAPDH, GCK, GLS, GLS2, GLUD1, GOT1, GOT2, GPI, HK1, HK2, HK3, HNRNPA1, HNRNPA2B1, IDH1, IDH2, IDH3A, IDH3B, IDH3G, KHK, LDHA, LDHB, LDHC, MDH1, MDH2, ME1, ME2, OGDH, PDHA1, PDHA2, PDHB, PDHX, PDK1, PDK2, PDK3, PDK4, PFKFB1, PFKFB2, PFKFB3, PFKFB4, PFKL, PFKM, PFKP, PGAM1, PGAM2, PGD, PGK1, PGLS, PHGDH, PKLR, PKM, PSAT1, PSPH, PTBP1, PTBP2, RPE, RPIA, SDHA, SDHB, SDHC, SDHD, SHMT1, SLC16A1, SLC16A3, SLC2A1, SLC2A2, SLC2A3, SLC2A4, SLC2A5, SP1, SP3, SUCLA2, SUCLG1, SUCLG2, TALDO1, TKT, TKTL1, TKTL2, TPI1, VHL
